Paper: PMC12000603
Gene lists read by software from the paper's tables and supplementary files (Rummagene). Names were converted to human gene symbols, whatever the organism studied; row order is not kept.

Column: 41467_2025_58854_MOESM1_ESM.pdf-8-cluster
Genes (8): C12orf57 C2 C3 C4A C5 C6 C7 C9
